Paper: PMC9352692
Gene lists read by software from the paper's tables and supplementary files (Rummagene). Names were converted to human gene symbols, whatever the organism studied; row order is not kept.

Column: 41392_2022_1059_MOESM1_ESM.docx-3-Description
Caption: in the PB of patients pre- and post-UMSCT by multiparameter flow cytometry (Supplementary Table **1**)  Supplementary Materials for Human umbilical cord mesenchymal stem cells for psoriasis: A phase 1/2a, single-arm study
Genes (12): CCR7, CD19, CD24, CD38, CD4, CD8A, CR2, IL17A, IL4, IL6, IL7R, NCAM1
